Paper: PMC11909059
Gene lists read by software from the paper's tables and supplementary files (Rummagene). Names were converted to human gene symbols, whatever the organism studied; row order is not kept.

Column: 11011_2025_1562_MOESM1_ESM.xlsx-Online_Resource_1-Gene
Genes (103): MTHFS, TPP1, ALDH5A1, PCCA, MT-ND5, GRIN2A, TH, HLCS, NPC2, DBT, PDHX, ATP7A, SLC6A8, PIGA, MT-ND6, LMBRD1, ARSA, BCKDHB, SLC35A2, ECHS1, MMAA, SLC46A1, PHGDH, GLDC, ABCC8, NAGS, MFSD8, LARS1, CAD, DLAT, MT-ND1, MTHFR, SARS1, FARSB, SLC2A1, DHFR, IARS1, PDP1, IVD, DHCR7, HMGCL, SLC39A8, GRIN2B, ALDH7A1, NAXE, GCDH, MT-CO1, AMT, IDS, PNPO, MTRR, PSAT1, ASS1, QDPR, SLC35C1, SLC5A6, GLUL, ARG1, MOCS1, GATM, GCH1, GRIN1, CPS1, PCCB, SPR, NPC1, PMM2, COQ5, MC2R, BCKDK, GAMT, SLC25A12, ASL, ABCD1, PRPS1, BCKDHA, PLPBP, GOT2, BTD, TPK1, PDHB, MMACHC, PIGO, KCNJ11, SLC25A15, MT-ND4, COQ8A, PIGM, GRIN2D, FOLR1, PDHA1, AKT2, SLC19A3, PAH, DLD, CBS, FUCA1, OTC, PSPH, AGA, MTR, CYP27A1, HIBCH

Column: 11011_2025_1562_MOESM2_ESM.xlsx-Online_Resource_2-Gene
Genes (472): WDR4, COQ9, LIPT2, GALC, MICOS13, EXTL3, PUS3, PIGL, MT-CYB, VPS13A, ALG11, TANGO2, GK, TIMMDC1, COX6B1, ADA2, MFSD2A, QARS1, DNAJC5, LARS2, FCSK, GPAA1, MOGS, IDH3A, KIF1A, CTSA, NARS1, NDUFA1, HCCS, LSS, SUOX, SCARB2, NAXD, EPM2A, PEX12, PIGK, DYNC1H1, GYS1, ATAD1, UGP2, SNAP25, GSS, PEX6, DNM1, ACADSB, ALDOB, NDUFV2, MPDU1, DEGS1, PIK3CA, AASS, PGM1, COQ2, MPC1, SLC45A1, MYO5A, ASNS, DALRD3, ALG9, IL1RAPL1, MCCC1, NDST1, TRAK1, GRIA3, SPG11, GTPBP3, YARS1, DHDDS, PCK1, SGSH, GABBR2, PSAP, KARS1, LAGE3, PEX26, ALG3, ALG14, PIGT, RFT1, SLC1A3, MT-CO3, RAB27A, ADAT3, PGAP1, RNASEH2A, GPT2, SCO2, HCFC1, RRM2B, GFM1, ISCA1, NDUFS1, HTRA2, PGK1, SUCLG1, LONP1, POMT2, AP3B2, GLA, OSTC, SLC25A10, SLC25A1, FBP1, SLC25A20, TRNT1, PANK2, GRIA4, SAMHD1, GBA1, ACSF3, SLC6A5, CLN5, RNASEH2C, UPB1, PRODH, ARCN1, SGPL1, OSGEP, DPM1, TBC1D24, GCK, MTFMT, RARS1, ACADM, NSDHL, LYST, CLN6, RUBCN, SLC1A2, EBP, FTL, ATP6V1A, SMPD4, NUS1, TSEN34, TXN2, PEX13, DPM3, FAR1, IARS2, AMACR, ADK, ACOX1, SLC16A1, VPS4A, EARS2, MTO1, EXT2, AP3D1, CYC1, SSR4, SNX14, B4GAT1, TRAPPC9, PIGN, PGAP3, RTN4IP1, GM2A, NAGLU, NDUFV1, TSEN54, PIGW, AP4M1, ABAT, MFF, EPG5, ELOVL4, IDH2, GLRB, PCYT2, TSEN15, SLC33A1, NDUFB8, NNT, WDR45, FASTKD2, ALG2, NADK2, CARS1, GFM2, SNAP29, PYCR2, PEX19, TPRKB, SCYL2, ALPL, AFG3L2, ATP13A2, CLPB, ADSL, GABRG2, TWNK, RAB18, MT-ATP8, RPIA, COQ6, DDHD2, COX10, DGUOK, GABRA1, PIGP, HSD17B4, AIMP1, NDUFA8, TBCK, STAT2, MMADHC, IBA57, GPHN, TRIT1, CARS2, XPNPEP3, DHCR24, HGSNAT, MOCS2, MLYCD, AIMP2, CHKB, VPS11, OCRL, COG5, ATP6AP2, NEU1, GNS, IFIH1, POMT1, PIGU, ARFGEF2, TREX1, NAGA, POLG, PLCB1, ACO2, SDHD, ATIC, TECPR2, HEXB, FARS2, ATP6AP1, GABRB1, RMND1, MRM2, DPYD, STX1B, NDUFAF8, UGDH, GLRA1, HSPD1, UBTF, KCTD7, FDFT1, GYS2, MGAT2, YIF1B, SLC6A19, RARS2, GLS, PLCH1, MCCC2, PTEN, TRAPPC11, KIF5C, D2HGDH, NDUFAF2, PI4K2A, PTS, ALDH3A2, AARS1, GNE, VPS13B, GRM1, ASPA, GOSR2, CLPP, ASAH1, MTHFD1, MRPS22, PIGS, RNASEH2B, HMBS, TSEN2, MICU1, COG8, PEX7, PMPCB, GUF1, PARS2, PEX10, AP4S1, LRPPRC, SLC1A4, CTSF, DPAGT1, VARS1, MT-ND2, MT-ND3, LIAS, SEPSECS, FUT8, ETHE1, GABRB3, PIGB, FIG4, VPS41, PEX1, SLC25A42, TRAPPC6B, MRPL12, TRMT10A, NDUFAF6, ALG6, CLP1, PGAP2, PTRH2, COXFA4, UQCC2, FKTN, STXBP1, ODC1, NDUFAF5, TMEM70, POLR3A, TRAPPC4, NDUFS7, NDUFA2, COX15, SLC35A1, COA8, AIFM1, DPYS, RNASET2, ATP5F1A, GAD1, ACAD8, NDUFAF3, NGLY1, POLG2, MT-ATP6, GMPPB, SLC25A46, PIGF, VARS2, INPP5K, HSD17B10, PPA2, STT3A, NDUFC2, SLC35A3, GLYCTK, ST3GAL5, PRRT2, SUCLA2, NSUN2, MT-CO2, FH, ALDH4A1, MDH1, NDUFS8, SUMF1, COQ4, AFG2A, HADH, PISD, NDUFB11, POMK, CLN3, VAMP2, DBH, NHLRC1, ADARB1, NDUFA11, FBXL4, DLG4, ATP5F1D, PLA2G6, TSFM, FA2H, TIMM50, STX11, TRAPPC2L, PPT1, PEX3, FKRP, SLC17A5, SV2A, PIGQ, NDUFS4, CERT1, POMGNT1, ACY1, ST3GAL3, PDSS2, SYN1, MANBA, EPRS1, CLN8, ITPA, CTSD, PIGC, MDH2, MBOAT7, BCAP31, AP4B1, DNM1L, GRIA2, PIGY, CPT1A, L2HGDH, DNAJC6, NFS1, SLC13A5, NUBPL, SDHA, AP4E1, MT-ND4L, TRAPPC12, WARS2, AUH, COG6, MIPEP, B3GALNT2, DPM2, STT3B, PIGV, KIF5A, AP1S2, PIGH, GLUD1, PIK3R2, COX4I1, SERAC1, NDUFAF4, BSCL2, VMA22, TMEM165, NDUFS6, BOLA3, COG7, SLC19A2, SMS, RPL10, FOXRED1, PEX5, SLC25A22, PC, CLTC, ASPNAT, MAN1B1, SQOR, COG4, HADHA, ATP6V0A2, EMG1, PET100, GABRB2, PIGG, NARS2, COG2, CERS1, STXBP2, PEX2, ALG1, COX8A, TP53RK, VLDLR, BCS1L, ALG13, HEXA, CPT2, HS6ST2, NANS, POLR3B
